Gene lists read by software from the paper's tables and supplementary files (Rummagene). Names were converted to human gene symbols, whatever the organism studied; row order is not kept.

Genes (235): ACVR1, ACVR1B, ACVR2A, ACVR2B, ADAM17, AKT1, AKT2, AKT3, APC, APC2, APH1A, APPL1, APPL2, ARRB2, ATF2, AXIN1, AXIN2, BCL9, BMP1, BMP2, BMP3, BMP4, BMP5, BMP6, BMP7, BMP8A, BMP8B, BMPR1A, BMPR1B, BMPR2, BTRC, CCNB1, CCND1, CCNE1, CCNE2, CD44, CDC6, CDH1, CDH12, CDH2, CDH3, CDH5, CDK2, CDKN2A, CER1, CREBBP, CRIPTO, CSNK1A1, CSNK1E, CSNK1G1, CSNK1G2, CSNK1G3, CSNK2A1, CSNK2A2, CSNK2B, CTNNB1, DKK1, DKK2, DKK3, DKKL1, DLL1, DLL3, DLL4, DTX1, DTX3, DVL2, DVL3, DYRK1A, EP300, FRAT1, FRZB, FURIN, FZD1, FZD10, FZD3, FZD4, FZD5, FZD6, FZD7, FZD8, GATA4, GJA1, GLI2, GLI3, GLIS2, GNAO1, GNAQ, GRK2, GSK3A, HDAC1, HES1, HES7, HEY1, HEY2, HHIP, HNF1A, ILK, JAG1, JAG2, JUN, KREMEN1, KREMEN2, LEF1, LFNG, LRP1, LRP5, LRP6, MAG, MAML1, MAML2, MAML3, MAP3K7, MAPK14, MDM2, MEF2C, MMP7, MYC, MYH7, MYL2, NLK, NODAL, NOG, NOTCH1, NOTCH2, NOTCH3, NOTCH4, NOX4, NPPA, NPPB, NR5A2, NUMB, NUMBL, POU5F1, PPARD, PPM1J, PPM1L, PPP2CA, PPP2CB, PPP2R1A, PPP2R1B, PPP2R2A, PPP2R2B, PPP2R2C, PPP2R3A, PPP2R5A, PPP2R5C, PPP2R5D, PPP2R5E, PRKACA, PRKACB, PRKACG, PRKAG1, PRKAG2, PRKAR1A, PRKAR2A, PRKAR2B, PRKCA, PRKCB, PRKCD, PRKCE, PRKCG, PRKCH, PRKCI, PRKCQ, PRKD1, PRKD3, PSEN1, PSEN2, PTPA, RARA, RARB, RARG, RBPJ, RUVBL2, SFRP1, SFRP2, SFRP4, SFRP5, SMAD1, SMAD2, SMAD4, SMAD5, SMAD6, SOX1, SOX10, SOX11, SOX12, SOX13, SOX15, SOX17, SOX18, SOX3, SOX4, SOX5, SOX6, SOX7, SOX8, SOX9, SRC, SUFU, TBX5, TCF3, TCF4, TCF7, TCF7L1, TCF7L2, TGFB3, TGFBR1, TGFBR2, TGFBR3, TLE1, TLE3, TLE4, TP53, UBC, UBD, WIF1, WNT1, WNT10A, WNT11, WNT16, WNT2, WNT2B, WNT3, WNT3A, WNT4, WNT5A, WNT5B, WNT6, WNT7A, WNT7B, WNT8A, WNT8B, WNT9B, ZNF875
Column: pone.0087472.s003.xlsx-t-Supplemental_Table_2_List_of_genes_used_to_create_the_gene_centric_array
Caption: genes is described in greater detail in [25] and the complete list is in **Table S2**  List of genes used to create the gene centric array. (XLSX)  Click here for additional data file

Genes (582): ABCA1, ABCC11, ABCG1, ACE, ACE2, ACKR1, ACTC1, ACTG1, ACVR2B, ADAM17, ADAM9, ADD1, ADIPOQ, ADRA1A, ADRA2A, ADRA2B, ADRB1, ADRB2, AGT, AGTR1, AGTR2, AKR1C3, AKT1, ALDH1A2, ALDH2, ANGPTL3, ANK2, ANKRD1, ANKRD6, AP1B1, APOA1, APOA2, APOA4, APOA5, APOB, APOC2, APOC3, APOE, APOH, APOL1, APP, ARHGDIG, ARHGEF7, ARID4A, ARRB1, ARRB2, ATP2A2, ATRX, AXIN1, AXIN2, BAG6, BBS1, BBS2, BBS4, BBS5, BCL9, BCOR, BHMT, BHMT2, BIRC2, BIRC3, BMP10, BMP4, BMPR2, BPIFA1, BRAF, BTRC, CALR, CAPN10, CAV1, CAV3, CBS, CCL2, CCN1, CCNA2, CD44, CDH13, CDK6, CDKAL1, CDKN2A, CDKN2AIP, CDKN2B, CDKN2C, CDKN2D, CELF1, CELF2, CELSR2, CETP, CFC1, CFH, CHD7, CHRD, CHRNA1, CHRNA4, CIDEA, CILP2, CITED2, CLPTM1, CMA1, COL2A1, COL3A1, CPS1, CREBBP, CRELD1, CRHR1, CRIPTO, CRKL, CRP, CSDE1, CSF1R, CSNK1A1, CSNK1D, CSRP1, CST3, CTBP1, CTBP2, CTNNB1, CUL1, CXCL12, CXCL8, CXCR4, CYBA, CYP11A1, CYP11B1, CYP11B2, CYP17A1, CYP1A1, CYP1A2, CYP26B1, CYP26C1, CYP2C19, CYP2C8, CYP2C9, CYP2D6, CYP2E1, DAAM1, DAB2, DDC, DEFB1, DHCR24, DHCR7, DHFR, DKK2, DLG1, DLG2, DLG4, DLGAP5, DNAH11, DNAH5, DNAI1, DOCK7, DRD1, DRD2, DRD3, DRD4, DSC2, DSG2, DSP, DVL1, DVL3, ECE1, EDN1, EDN2, EGFR, EHMT1, ELN, ELP1, ENG, ENPP1, EP300, EPHX1, ERBB2, ERBB3, ESR1, ETS1, EVC, EVC2, EWSR1, EXT2, F12, F13A1, F2, F2R, F5, F7, FAS, FBLN1, FBN1, FBN2, FBXW7, FGA, FGF8, FHL1, FHL2, FKBP1A, FKBP1B, FLNA, FMN2, FMO1, FMO3, FOLR1, FOLR2, FOXC1, FOXJ1, FOXK2, FOXL2, FURIN, FXN, FZD1, FZD2, FZD4, FZD5, FZD6, G6PD, GAA, GABBR2, GALNT2, GART, GATA4, GATA6, GBX2, GDF1, GHR, GHRHR, GJA1, GJA5, GJA9, GLI1, GLMN, GNB3, GP1BA, GP6, GPC3, GPI, GPX1, GRK2, GRK4, GSTT1, GYS1, HAND1, HAND2, HAS2, HBEGF, HDAC1, HDAC2, HES1, HES4, HEY1, HEY2, HHEX, HIC1, HIC2, HIF1A, HIPK2, HIRA, HLA-B, HLA-G, HMGB2, HMGCR, HMOX1, HNF1A, HNF1B, HNF4A, HOXA1, HOXC4, HOXC5, HPGD, HRAS, HSD11B1, HSD11B2, HSD3B1, ICAM1, ID2, IFNG, IFT80, IGF1, IGF2, IGF2BP2, IGFBP4, IL10, IL10RA, IL12A, IL1A, IL1B, IL1R2, IL1RN, IL4, IL5, IL6, IL6R, IL6ST, INS, INSR, ISL1, ITCH, ITGA2, ITGB3, JAG1, JAG2, JAK2, JMJD6, JUP, KAT2B, KCNH2, KCNJ11, KCNJ5, KCNN3, KCNQ1, KDR, KL, KRAS, KREMEN1, KRIT1, LBP, LBR, LCAT, LDLR, LEF1, LEFTY2, LEP, LEPR, LFNG, LIPC, LMTK1, LPA, LPL, LRP1, LRP5, LRP6, MAFG, MAGI3, MAML2, MAML3, MAP1B, MAP2K1, MAP2K2, MAP3K4, MAP3K7, MAPK1, MAPK3, MAPK7, MBL2, MEF2C, MEN1, MGP, MIA3, MID1, MIF, MLXIPL, MMP1, MMP3, MMP9, MPP2, MTHFD1, MTHFD1L, MTHFD2, MTHFR, MTR, MTRR, MYBPC3, MYH11, MYH6, MYH7, MYL1, MYL11, MYL2, MYL3, MYLK, MYLK2, NAT2, NCOR2, NEUROD1, NF1, NFATC1, NFKBIA, NKX2-1, NKX2-5, NKX2-6, NLK, NNMT, NODAL, NOG, NOS1, NOS2, NOS3, NOTCH1, NOTCH2, NOTCH3, NOTCH4, NOX1, NPHP3, NPPA, NPPB, NQO1, NR2F2, NR3C1, NRAS, NRG1, NSD1, NUMB, OBSL1, OPN1LW, OPRM1, OTX2, OXT, OXTR, P2RX4, P2RX7, PAFAH1B1, PBX4, PCK1, PCSK2, PCSK5, PCSK6, PDGFA, PDGFC, PDGFRA, PDIA2, PDP2, PGR, PIAS4, PITX2, PKD1, PKP2, PLA2G1B, PLA2G4A, PLAGL1, POFUT1, PON1, PON3, PPARG, PPP2CA, PPP2R5B, PPP3CA, PRKAG2, PRKAR1A, PRKCA, PRKCB, PROX1, PRRC2A, PSEN1, PSEN2, PSMD9, PSRC1, PTEN, PTGER1, PTGER2, PTGER4, PTGES, PTGES2, PTGFR, PTGIS, PTGS1, PTGS2, PTPN11, RAC1, RAF1, RAI1, RAI2, RARA, RARB, RARG, RBBP7, RBP4, RBPJ, RELA, REN, REXO4, RFC1, RHOA, RING1, ROBO1, ROBO2, ROBO3, ROBO4, ROR2, RPAIN, RPS19, RUVBL1, RXRA, RYR2, SALL4, SCD, SCN5A, SCNN1A, SELE, SELENOS, SEMA3C, SENP2, SERPINA6, SERPINE1, SESN1, SF1, SFTPB, SFTPD, SH3PXD2B, SHMT1, SHOC2, SIN3A, SIRT1, SKI, SKP1, SKP2, SLC19A1, SLC24A5, SLC2A10, SLC30A8, SLC52A2, SLC6A4, SLIT1, SLIT2, SLIT3, SMAD1, SMAD3, SMAD4, SMAD6, SNW1, SOD2, SOD3, SORT1, SOS1, SOX4, SPEN, SRF, STAT3, STRA6, TAB2, TAX1BP3, TBL2, TBP, TBX1, TBX2, TBX20, TBX3, TBX5, TBX6, TCF21, TCF4, TCF7L2, TCN2, TFAP2B, TGFB1, TGFB2, TGFBR1, TGFBR2, TGFBR3, TH, THBS1, THOC5, TLE1, TLR4, TMEM43, TMSB4X, TNF, TNFAIP3, TNFRSF1A, TNFRSF1B, TNNC1, TP73, TPM1, TRADD, TRAF1, TRAF2, TRIB1, TTN, TWIST1, TYMS, USF1, VCAM1, VCL, VEGFA, VEGFC, VNN1, WDR12, WFS1, WLS, WRN, YY1, ZBTB16, ZEB2, ZFPM2, ZIC3
Column: pone.0087472.s003.xlsx-t-Unnamed_1
Caption: genes is described in greater detail in [25] and the complete list is in **Table S2**  List of genes used to create the gene centric array. (XLSX)  Click here for additional data file

Genes (2156): A2ML1, AADAT, ABAT, ABCA1, ABCA12, ABCB11, ABCB5, ABCC5, ABCC8, ABCC9, ABCG2, ABCG8, ABI2, ABL1, ACADM, ACAN, ACAT2, ACBD3, ACE, ACE2, ACHE, ACOX1, ACSBG1, ACSL1, ACTA1, ACTC1, ACTG2, ACTN2, ACTN3, ACVR1, ACVR2B, ADAM12, ADAM17, ADAM19, ADAM32, ADAM9, ADAMTS12, ADAMTS16, ADAMTS19, ADAMTS2, ADAMTS3, ADAMTS7, ADAMTSL1, ADARB1, ADARB2, ADAT1, ADCY5, ADCY8, ADD1, ADD2, ADGRF5, ADGRL3, ADGRV1, ADH1C, ADIPOQ, ADK, ADM, ADORA1, ADORA2A, ADORA2B, ADORA3, ADRA1A, ADRA1B, ADRA1D, ADRA2A, ADRA2B, ADRA2C, ADRB1, ADRB2, ADRB3, AFF3, AFG2A, AFG3L2, AGER, AGPAT5, AGRN, AGT, AGTR1, AGTR2, AHCYL2, AHR, AIFM1, AK5, AKAP1, AKAP10, AKAP13, AKAP5, AKAP6, AKT1, ALB, ALDH18A1, ALDH1A1, ALDH1A2, ALDH5A1, ALDH6A1, ALG14, ALK, ALOX12, ALOX15, ALOX5, ALOX5AP, ALPK1, ALPK3, AMN1, AMOTL1, AMPH, AMY2A, AMY2B, ANGPT1, ANGPT2, ANGPTL4, ANK1, ANK2, ANK3, ANKRD26, ANKRD27, ANKRD29, ANKRD52, ANKS1A, ANKS1B, ANO10, ANO4, ANO6, ANXA1, ANXA4, ANXA5, ANXA6, ANXA7, AP2A2, APC, APLN, APLNR, APOA1, APOA5, APOB, APOC1, APOC3, APOE, AQP2, AQP6, AR, ARAF, ARFGEF3, ARHGAP20, ARHGAP25, ARHGAP26, ARHGAP42, ARHGAP44, ARL15, ARMC9, ARNT, ARSB, ASAH1, ASB13, ASB2, ASB3, ASIC1, ASIC2, ASIC3, ASIC4, ASIC5, ASPH, ASRGL1, ASTN2, ATAT1, ATE1, ATF3, ATF4, ATF7, ATG3, ATG5, ATM, ATOSA, ATP1A1, ATP1A2, ATP1A3, ATP1A4, ATP1B1, ATP2A2, ATP2B4, ATP4A, ATP4B, ATP5PF, ATP6V0D1, ATP6V0D2, ATP6V1H, ATRNL1, AUTS2, AVP, AVPR1A, AVPR2, B2M, BACH2, BAG1, BARD1, BATF, BATF3, BAZ1B, BCAS3, BCAT1, BCL2, BCL2L1, BCL2L11, BCL6, BCOR, BDH2, BDKRB2, BDNF, BECN1, BEND6, BGLAP, BGN, BIN1, BIRC5, BLM, BLNK, BLTP3A, BMAL1, BMP10, BMP2, BMP4, BMP5, BMP7, BMPER, BMPR1A, BMPR1B, BMPR2, BMX, BNC1, BNIP3, BNIP3L, BORCS8-MEF2B, BPI, BPIFB1, BPTF, BRD3, BRINP3, BROX, BTBD9, BTNL2, BUB1B, BZW2, C1orf21, C2CD3, C5, C5orf47, C6, C6orf15, C8orf34, CA1, CA10, CA12, CA13, CA14, CA2, CA3, CA4, CA5A, CA5B, CA6, CA7, CA9, CABCOCO1, CABIN1, CACNA1B, CACNA1C, CACNA1D, CACNA1E, CACNA1F, CACNA1H, CACNA1S, CACNA2D1, CACNA2D2, CACNA2D3, CACNB2, CACNB4, CACNG2, CACNG4, CACYBP, CADM1, CADPS, CALCA, CALCB, CALCRL, CALN1, CAMK2D, CAMK4, CAMKK1, CAMTA1, CAPN5, CAPS2, CAPSL, CARD16, CASP1, CASP3, CASP7, CASP8, CASP9, CASQ2, CASR, CAST, CAT, CATSPERB, CAV1, CAV3, CBFA2T3, CBR1, CBY1, CC2D2A, CCDC102B, CCDC148, CCDC167, CCDC178, CCDC50, CCL13, CCL2, CCN2, CCN4, CCN6, CCNA2, CCND1, CCND2, CCND3, CCNG1, CCNT1, CCR2, CCR5, CCSER1, CD14, CD163, CD200, CD209, CD302, CD36, CD47, CD55, CD68, CDC25A, CDC42, CDCP1, CDH10, CDH13, CDH4, CDH7, CDH8, CDK14, CDK2, CDK4, CDK9, CDKN1A, CDKN1B, CDR2L, CDS1, CDS2, CDYL2, CELF2, CELSR2, CEMIP, CENPF, CEP85L, CERKL, CERS6, CERT1, CFAP144, CFAP221, CFAP61, CFLAR, CHD7, CHEK2, CHI3L1, CHL1, CHN2, CHRM1, CHRM2, CHRM3, CHRM4, CHRM5, CHRNA1, CHRNA10, CHRNA2, CHRNA3, CHRNA4, CHRNA5, CHRNA6, CHRNA7, CHRNA9, CHRNB1, CHRNB2, CHRNB3, CHRNB4, CHRND, CHRNE, CHRNG, CIROZ, CITED2, CKM, CLASP2, CLDN1, CLDN22, CLEC4F, CLIC5, CLIP1, CLMN, CLMP, CLSTN2, CLU, CMC1, CMIP, CMKLR1, CMTM6, CNGB1, CNGB3, CNMD, CNR1, CNR2, CNTF, CNTN3, CNTN4, CNTN5, CNTN6, CNTNAP1, CNTNAP2, CNTNAP5, COBL, COL11A1, COL12A1, COL19A1, COL24A1, COL25A1, COL2A1, COL3A1, COL4A1, COL4A2, COL5A1, COL5A2, COL6A6, COL9A2, COLEC12, COMT, COQ6, CORIN, CORO2A, CORO7, COX4I1, CPA3, CPEB3, CPNE4, CPPED1, CPQ, CPVL, CPZ, CRADD, CRB1, CREB1, CREB5, CRELD1, CREM, CRIPTO, CRISPLD2, CRK, CRKL, CRLS1, CRP, CRYAB, CRYGB, CRYZ, CSE1L, CSF1, CSF1R, CSF3, CSF3R, CSK, CSMD1, CSMD2, CSRP3, CST3, CTBP1, CTBP2, CTF1, CTIF, CTLA4, CTNNA1, CTNNA2, CTNNA3, CTNNAL1, CTNNB1, CTNNBL1, CTNND2, CTSB, CTSC, CTSD, CTSF, CTSG, CTSH, CTSV, CUX2, CX3CR1, CXADR, CXCL10, CXCL12, CXCL3, CXCR3, CXCR4, CYB5A, CYBA, CYBB, CYFIP2, CYP11B2, CYP19A1, CYP20A1, CYP2D6, CYP2J2, CYP39A1, CYP4F11, CYP4F12, DAAM1, DAB1, DAG1, DAPK2, DARS1, DAW1, DCAF10, DCAF12, DCC, DCDC1, DCP1A, DDAH1, DDC, DDIT3, DDR2, DDX46, DDX56, DEPDC1, DES, DGAT1, DGAT2, DGCR8, DGKB, DGKH, DHFR, DHRS12, DHX40, DIAPH3, DICER1, DIO2, DIP2A, DISP1, DISP3, DLC1, DLEC1, DLG2, DLG5, DLGAP4, DLL4, DMD, DMPK, DMRT1, DNAH11, DNAH14, DNAJB6, DNAJC3, DOCK1, DOCK2, DOCK4, DOCK5, DOCK8, DOCK9, DOK5, DOK6, DPF3, DPP3, DPP4, DPP6, DPYD, DPYSL5, DRD1, DRD2, DRD3, DRD4, DRD5, DSC2, DSCAM, DSCAML1, DSG2, DSP, DTD1, DTNA, DUSP1, DUSP10, DUSP3, DUSP6, DVL2, DVL3, DYNC2H1, DYRK1A, DYSF, E2F1, E2F3, E2F7, EBF2, ECE1, ECE2, EDN1, EDN3, EDNRA, EDNRB, EEF1A2, EEF1D, EEPD1, EFCAB11, EFCAB13, EFCAB14, EFNA1, EFNB2, EFR3A, EGFR, EGLN1, EGLN3, EIF2B3, EIF4B, EIF4G3, EIF4H, ELAPOR1, ELF5, ELMO1, ELMOD1, ELN, ELP1, ENG, ENO1, ENO2, ENO4, ENOX1, ENTPD3, ENTPD5, EP300, EPAS1, EPB41, EPB41L4A, EPHA7, EPHB1, EPHB4, EPO, EPOR, ERAP2, ERBB2, ERBB3, ERBB4, ERC2, ERMP1, ERN1, ESR1, ESR2, ESRRG, ETNK1, ETS1, ETS2, EVA1A, EVC2, EXOC4, EXOSC3, EXT1, EXT2, EYA4, F10, F12, F2, F2R, F2RL1, F2RL2, F2RL3, F3, F5, F7, FABP3, FABP4, FADD, FAF1, FAH, FAM107B, FAM114A1, FAM13C, FAM161B, FAM219A, FAM234B, FAM78B, FANCL, FASLG, FBF1, FBN1, FBN2, FBXO15, FBXO22, FBXO32, FBXO40, FCHO1, FCN2, FER, FGB, FGD3, FGF1, FGF12, FGF14, FGF19, FGF2, FGF23, FGF8, FGFR2, FHIT, FHL2, FHOD3, FKBP1A, FKBP1B, FKTN, FLNC, FLT1, FLT3, FLT4, FMN2, FMO1, FN1, FNDC1, FOCAD, FOLR1, FOS, FOSL1, FOXC1, FOXC2, FOXM1, FOXN3, FOXO1, FOXO3, FOXP1, FOXP3, FOXP4, FRAS1, FREM2, FRMD4A, FRMD4B, FSTL1, FSTL3, FSTL4, FTCD, FUCA2, FURIN, FUT8, FUT9, FXN, FXYD6, FYB1, GAA, GAB1, GAB2, GABARAPL2, GABRA1, GABRA2, GABRA3, GABRA4, GABRA5, GABRA6, GABRB1, GABRB2, GABRB3, GABRD, GABRE, GABRG1, GABRG2, GABRG3, GABRP, GAL, GALM, GALNT10, GALNT17, GALNT7, GAS1, GAS7, GATA4, GATA6, GBE1, GCG, GDI2, GET3, GFOD1, GFRA1, GFRA2, GH1, GHR, GHRL, GIT2, GJA1, GJA5, GJC1, GK5, GLA, GLCE, GLDC, GLI2, GLI3, GLIPR2, GLP1R, GLRX3, GM2A, GMDS, GNA11, GNA14, GNAI2, GNAL, GNAO1, GNAQ, GNAS, GNB1L, GNG10, GNG2, GON4L, GOSR2, GPAT4, GPC5, GPC6, GPD1L, GPD2, GPM6A, GPR158, GPX1, GPX3, GRB10, GRB2, GREB1, GRHL1, GRIA1, GRIA4, GRID1, GRID2, GRIK1, GRIK2, GRIK3, GRIN1, GRIN2A, GRIN2B, GRIN2C, GRIN2D, GRIN3A, GRIN3B, GRK2, GRK5, GRM1, GRM5, GRM7, GRM8, GSK3A, GSK3B, GSN, GSTM1, GSTO1, GTF2I, GTF2IRD1, GTF3C4, GUCY1A1, GUCY1A2, GUCY1B1, GXYLT1, GYPB, GYS1, H2AZ1, HADHA, HAND1, HAND2, HAPLN3, HAS2, HAUS6, HBEGF, HCK, HCN2, HCN4, HDAC2, HDAC5, HDAC9, HDGFL3, HEATR3, HECTD3, HELQ, HEXIM1, HEY1, HEY2, HEYL, HGF, HHAT, HID1, HIF1A, HIF3A, HIP1, HIRA, HIVEP3, HK1, HK2, HMCES, HMCN2, HMGA2, HMGB1, HMGCLL1, HMGCR, HMGCS1, HMGXB4, HMOX1, HMSD, HNMT, HOPX, HPCAL1, HPCAL4, HPRT1, HPS5, HRAS, HRC, HRH4, HS3ST2, HS6ST3, HSD17B12, HSPB1, HSPB2, HSPB6, HSPB7, HSPB8, HSPD1, HSPE1, HSPG2, HTR2B, HTR2C, HTR3A, HTT, HYCC1, HYDIN, HYKK, IBSP, ICAM1, ICAM5, ICE1, ID1, ID2, ID3, IDH3B, IER3, IFI16, IFNAR1, IFNAR2, IFNB1, IFNG, IFNGR1, IFT52, IFT57, IFT88, IGF1, IGF1R, IGF2R, IGHMBP2, IGSF21, IHH, IKBIP, IKBKB, IKBKG, IL10, IL11, IL17A, IL17RA, IL18, IL19, IL1A, IL1B, IL1R1, IL1RN, IL2, IL20RA, IL22, IL22RA1, IL23A, IL23R, IL33, IL33R, IL4, IL6, IL6R, IL6ST, ILK, IMMP2L, INAVA, INHA, INHBA, INS, INSC, INSR, IQCH, IQGAP2, IRAK1, IRAK4, IREB2, IRS1, IRX4, ISL1, ITGA2B, ITGA4, ITGA8, ITGAL, ITGAM, ITGAV, ITGB1, ITGB1BP2, ITGB2, ITGB3, ITIH5, ITPK1, ITPR1, ITPR2, ITSN2, JAG1, JAK2, JAKMIP2, JAML, JARID2, JCAD, JMJD6, JPH1, JPH2, JUN, JUND, JUP, KALRN, KCNA1, KCNA4, KCNA5, KCNA7, KCNB1, KCNB2, KCNC1, KCND2, KCNE1, KCNE2, KCNE5, KCNG2, KCNG4, KCNH2, KCNH7, KCNIP1, KCNIP2, KCNIP4, KCNJ11, KCNJ12, KCNJ2, KCNJ5, KCNJ8, KCNK2, KCNK3, KCNK9, KCNMA1, KCNMB1, KCNMB2, KCNMB3, KCNMB4, KCNN3, KCNQ1, KCNQ3, KCNQ5, KCTD16, KDM1A, KDM4C, KHDRBS2, KIAA0319L, KIAA1217, KIAA1671, KIF2B, KIF3A, KIFAP3, KIT, KITLG, KIZ, KLF15, KLF5, KLHDC10, KLHL29, KLK2, KLKB1, KNG1, KNSTRN, KNTC1, KRT38, KSR1, L3MBTL4, LAMA2, LAMA4, LAMP3, LANCL1, LARGE1, LASP1, LAX1, LBP, LBX1, LCAT, LCE1E, LCK, LCP2, LCT, LDB1, LDB2, LDLR, LEMD1, LEP, LEPR, LGALS2, LGI1, LGMN, LGR6, LHCGR, LIF, LIFR, LIMCH1, LIMK1, LIMS1, LIMS2, LIN28B, LINGO2, LIPC, LIPF, LMCD1, LMNA, LMNTD1, LMO1, LNX1, LOXHD1, LPA, LPAR3, LPIN2, LPL, LRIG1, LRIT1, LRIT2, LRMDA, LRP1, LRP11, LRP1B, LRP5, LRP6, LRP8, LRPAP1, LRRC17, LRRC20, LRRC4C, LRRC63, LRRC74A, LRRC8D, LRRFIP1, LRRK1, LRRK2, LRRTM3, LTA, LTBP1, LTBP4, LTK, LTN1, LUZP2, LY6E, LYPD6B, LYRM4, LYSMD3, MACF1, MADD, MAGI2, MAGI3, MALL, MALRD1, MAMDC2, MAML2, MAN1C1, MAN2A1, MANF, MAOA, MAOB, MAP2K1, MAP2K3, MAP2K4, MAP2K5, MAP2K6, MAP2K7, MAP3K1, MAP3K20, MAP3K5, MAP3K7, MAP3K7CL, MAP4, MAPK1, MAPK11, MAPK14, MAPK3, MAPK7, MAPK8, MAPK9, MAPKBP1, MARCKSL1, MAST4, MATN2, MB, MBNL1, MC2R, MCF2L, MCF2L2, MCL1, MCM8, MCTP1, MDGA1, MDGA2, MDK, MDM2, MDM4, MECOM, MED1, MED12L, MED15, MED17, MED27, MED9, MEF2A, MEF2C, MEGF11, MESP1, METTL15, METTL16, METTL5, MFN2, MGAM, MIA3, MIB1, MICAL2, MICU2, MIF, MIXL1, MKKS, MLF1, MLXIPL, MLYCD, MMD, MMP1, MMP2, MMP3, MMP7, MMP9, MNAT1, MNT, MOB3B, MON2, MORF4L1, MOSPD3, MOV10L1, MPO, MPPED2, MROH2B, MROH7, MRPS10, MRPS7, MRTFA, MRTFB, MSI2, MSR1, MSRA, MSRB3, MSX1, MSX2, MT1A, MTARC1, MTHFD1L, MTHFS, MTMR14, MTOR, MTPN, MTUS2, MUC19, MYBPC2, MYBPC3, MYC, MYCN, MYH10, MYH11, MYH6, MYH7, MYH9, MYL1, MYL2, MYL3, MYL4, MYL7, MYLK, MYLK2, MYO10, MYO16, MYO18B, MYO1D, MYO3B, MYOCD, MYOD1, MYOM1, MYOZ2, MYRIP, NAALADL2, NAB1, NACA, NAMPT, NAP1L4, NAV2, NBEA, NBEAL1, NCALD, NCAPD3, NCF1, NCF2, NCK2, NCOA6, NCOA7, NCOR2, NDE1, NDUFV2, NEBL, NECTIN2, NEDD4L, NELL1, NF1, NFATC1, NFATC2, NFATC3, NFATC4, NFIA, NFKB1, NFKBIA, NFKBIL1, NHLH1, NHSL1, NIBAN2, NIPBL, NKAIN2, NKAIN3, NKD1, NKX2-5, NKX2-6, NLGN1, NMNAT1, NODAL, NOG, NOL3, NOP14, NOS1, NOS2, NOS3, NOTCH1, NOX4, NPAS2, NPAS3, NPEPPS, NPFFR2, NPPA, NPPB, NPPC, NPR1, NPR2, NPR3, NPTXR, NQO1, NR2C1, NR2F2, NR3C1, NR3C2, NRG1, NRP1, NRP2, NRSN1, NRXN1, NSD1, NSG2, NSMCE1, NT5E, NTF3, NTF4, NTM, NTN1, NTNG2, NTRK2, NTRK3, NUMB, NUP35, NUPR1, OCA2, ODAD2, OGA, OGDH, OLFM2, OLR1, OPRL1, OPRM1, OR4X1, OR56A4, OR6P1, OR6Y1, OSBPL3, OSBPL8, OSGIN1, OSM, OSR1, OSTF1, OTUB1, OVOL1, OVOL2, OXT, OXTR, P2RX4, P2RX7, P2RY1, P2RY12, P2RY6, PAK4, PAK5, PAMR1, PAOX, PAPPA, PARD3B, PARD6G, PARP1, PARVA, PATJ, PAX3, PAX5, PBRM1, PBX1, PBX2, PBX3, PCDH7, PCDHB7, PCDHGA6, PCSK2, PCSK5, PCSK6, PDCD1, PDE10A, PDE11A, PDE1A, PDE1C, PDE3A, PDE3B, PDE4A, PDE4B, PDE4C, PDE4D, PDE5A, PDE7A, PDE7B, PDE8A, PDGFB, PDGFC, PDGFD, PDILT, PDLIM3, PDPK1, PDZD2, PEAK1, PEBP1, PECAM1, PELP1, PEX13, PF4, PFKFB1, PGF, PHACTR1, PHACTR2, PHACTR3, PHC1, PHF20, PHGDH, PI4KA, PIK3C2G, PIK3CA, PIK3CG, PIK3R1, PIM1, PIM3, PINX1, PIP5K1B, PIP5K1C, PITX2, PIWIL4, PKD1, PKD1L2, PKHD1, PKHD1L1, PKN1, PKP2, PLA2G10, PLA2G2A, PLA2G4A, PLA2G5, PLA2G6, PLA2G7, PLAT, PLAU, PLCB1, PLCE1, PLCG2, PLD1, PLD5, PLEKHA6, PLEKHB1, PLEKHG1, PLG, PLN, PLPPR5, PLRG1, PLXDC2, PLXNA2, PMEPA1, PMVK, PNKD, PNLIP, PNLIPRP3, PNOC, PNPLA1, PNPLA6, PNPLA7, POC1B, POFUT1, POLR3A, PON1, PON2, POR, POSTN, POU2F3, POU4F3, POU6F1, POU6F2, PPA2, PPARA, PPARD, PPARG, PPARGC1A, PPFIA3, PPFIBP1, PPIF, PPM1H, PPM1L, PPP1CA, PPP1R12B, PPP1R1A, PPP1R36, PPP1R9A, PPP2CA, PPP2R5E, PPP3CA, PPP3CB, PPP3CC, PPP3R1, PPP3R2, PPP4R3B, PRCP, PRDM11, PRDX3, PREX1, PRF1, PRICKLE1, PRKAA2, PRKAG2, PRKAR1A, PRKCA, PRKCB, PRKCD, PRKCE, PRKCG, PRKCH, PRKCQ, PRKD1, PRKDC, PRKG1, PRKN, PROC, PROK1, PROK2, PROKR1, PROX1, PRPSAP1, PRR16, PRTFDC1, PSD3, PSEN1, PSEN2, PSMA4, PSMD1, PSME4, PSMF1, PSMG4, PSPC1, PSRC1, PTAFR, PTCD2, PTCH1, PTEN, PTER, PTGES, PTGFR, PTGIR, PTGS1, PTGS2, PTH1R, PTK2, PTK2B, PTN, PTPN11, PTPRD, PTPRE, PTPRJ, PTPRM, PTPRN2, PTPRO, PTPRT, PVALB, PXK, PXN, PYGB, QRICH2, QSOX1, RAB1A, RAB22A, RAB2A, RAB3C, RAB4A, RAC1, RAD51B, RAE1, RAF1, RAG2, RAPGEF3, RAPH1, RARA, RARB, RASL12, RASSF1, RASSF8, RB1, RB1CC1, RBFOX1, RBM47, RBMS3, RBP4, RBPJ, RBPMS, RCAN1, RCAN2, RCBTB2, RCE1, RD3, REG3G, RELB, RELN, REN, RERE, REST, RFFL, RGS2, RGS4, RGS5, RHOA, RHPN1, RIF1, RIMS1, RIN3, RIT2, RNASE3, RNF130, RNF150, RNF152, RNF212, RNF216, RNF220, RNMT, ROBO1, ROCK1, ROR1, RORA, RORB, RORC, ROS1, RPS3, RPS6KA2, RPS6KA5, RPSA, RPTOR, RRAD, RSPO4, RTTN, RUBCNL, RUNX2, RXFP1, RXRA, RXRB, RYR2, RYR3, S100A1, S100A10, S100A6, S100B, S1PR1, S1PR2, S1PR3, S1PR4, S1PR5, SAE1, SALL1, SALL4, SAMD12, SAMD4A, SAMD5, SBF2, SCAPER, SCARB1, SCARB2, SCD, SCEL, SCFD2, SCG5, SCGB1D4, SCHIP1, SCN1A, SCN1B, SCN5A, SCN7A, SCN9A, SCNN1A, SCNN1B, SCNN1D, SCUBE3, SDC1, SDK1, SEL1L3, SELE, SELENON, SELP, SEMA3A, SEMA3C, SEMA3F, SEMA5A, SERGEF, SERPINA12, SERPINA9, SERPINB8, SERPINC1, SERPINE1, SERPINF2, SERPING1, SETBP1, SETD5, SETX, SEZ6L, SF3A2, SFSWAP, SGCB, SGCD, SGCG, SGCZ, SH3GL2, SH3GL3, SH3RF2, SHB, SHC1, SHH, SHOX2, SHROOM3, SIAH3, SIN3B, SIRPA, SIRT1, SIRT3, SIX2, SKP2, SLC12A1, SLC12A7, SLC19A1, SLC1A1, SLC1A2, SLC1A4, SLC22A3, SLC22A5, SLC23A2, SLC25A21, SLC26A7, SLC27A1, SLC2A1, SLC2A13, SLC2A4, SLC35D1, SLC36A1, SLC37A1, SLC37A2, SLC38A10, SLC39A11, SLC39A8, SLC6A3, SLC6A4, SLC6A5, SLC6A8, SLC8A1, SLC9A1, SLCO1B1, SLCO1C1, SLIT3, SLN, SMAD1, SMAD2, SMAD3, SMAD4, SMAD5, SMAD6, SMAD7, SMAP2, SMARCA4, SMARCD3, SMCHD1, SMG6, SMO, SMTN, SMYD1, SMYD3, SNAPC4, SNCA, SNRPN, SNTB1, SNTG1, SNTG2, SNX29, SNX30, SNX7, SOAT1, SOCS3, SOD1, SOD2, SORBS1, SORCS2, SORCS3, SOX17, SOX18, SOX4, SOX5, SOX6, SOX9, SP3, SP4, SPAG16, SPATA13, SPATA22, SPATA6L, SPATS2, SPDYA, SPEF2, SPEG, SPOCK3, SPON1, SPP1, SPRR1A, SPTBN1, SRBD1, SREBF1, SRF, SRGAP3, SRI, SRL, SRSF1, SRSF2, SSH2, SSTR1, SSTR2, SSTR3, SSTR4, SSTR5, SSUH2, ST13, ST14, ST18, ST3GAL1, ST6GALNAC3, ST6GALNAC5, STAMBP, STAT1, STAT3, STAT4, STAT6, STATH, STIL, STIM1, STK32B, STK33, STK39, STK4, STPG2, STRIP2, STX8, SUFU, SUGCT, SUMO3, SUN1, SUPV3L1, SV2B, SYBU, SYK, SYN3, SYNE1, SYNE3, SYNPO2, SYT1, SYT10, SYT2, TAB1, TAC1, TACC2, TACR3, TAFA1, TAFA2, TAFA4, TAFA5, TBC1D1, TBC1D4, TBC1D9, TBX1, TBX2, TBX20, TBX21, TBX3, TBX5, TBXA2R, TCAP, TCF15, TDP1, TEAD1, TENM2, TERF2, TERT, TET2, TEX36, TFAM, TGFA, TGFB1, TGFB2, TGFB3, TGFBR1, TGFBR2, TGFBR3, TGFBRAP1, TGM5, TH, THADA, THBD, THBS1, THBS2, THRA, THRB, TIMP1, TIMP2, TKT, TLL1, TLR2, TLR4, TLR5, TLR9, TMC1, TMED4, TMEM132C, TMEM132D, TMEM163, TMEM213, TMEM225, TMEM244, TMEM245, TMEM26, TMEM272, TMEM43, TMEM63C, TMOD1, TMPRSS6, TNF, TNFAIP3, TNFAIP6, TNFRSF11B, TNFRSF9, TNFSF4, TNIK, TNIP3, TNNC1, TNNI1, TNNI3, TNNT2, TNRC6B, TNS1, TNS3, TOX, TOX2, TP53, TP53BP2, TPCN2, TPH1, TPM1, TPM2, TPPP2, TPSD1, TRAF1, TRDN, TRIB1, TRIM14, TRIM21, TRIM44, TRIM5, TRIM54, TRIM63, TRIM9, TRIO, TRMT10B, TRMT9B, TRPC1, TRPC4, TRPC6, TRPM1, TRPM3, TRPM7, TRPM8, TSBP1, TSC1, TSC2, TSEN2, TSNARE1, TSPAN9, TSPEAR, TSPO, TTC13, TTC9, TTLL6, TTN, TUB, TUBA1A, TUBA1C, TUBA4A, TUBA4B, TUBA8, TUBB1, TUBB2A, TUBB3, TUBB4B, TUBD1, TUBE1, TUBG1, TUBG2, TXN, TXN2, TXNIP, TXNRD2, TYW1, UBAC2, UBAP2, UBASH3A, UBE2O, UBE2Z, UBE3C, UCN, UCN2, UHRF1, UNC13B, UNC13D, UNC5C, UNC79, UQCC2, USH1C, USO1, USP10, USP3, USP31, USP42, USP6, UTS2, VANGL2, VAT1L, VAV2, VAV3, VCAM1, VCAN, VCL, VDR, VEGFA, VEGFB, VEPH1, VHL, VIP, VIPR1, VIPR2, VKORC1, VOPP1, VTI1A, VWA3B, VWA8, VWC2L, VWF, WARS2, WASHC5, WDFY2, WFDC5, WHRN, WNK1, WNT3, WNT3A, WNT5A, WNT5B, WRNIP1, WT1, WWOX, XDH, XIAP, XIRP1, XKR6, XPR1, XRN2, XYLB, XYLT1, YAP1, YEATS2, ZBTB21, ZBTB46, ZC3H11A, ZC3HC1, ZCWPW2, ZDHHC17, ZFAND3, ZFP41, ZFPM1, ZFPM2, ZFYVE28, ZIC3, ZMAT4, ZMIZ1, ZMPSTE24, ZMYM2, ZMYND12, ZNF124, ZNF148, ZNF182, ZNF274, ZNF318, ZNF385D, ZNF398, ZNF410, ZNF454, ZNF536, ZNF597, ZNF664, ZNF706, ZNF747, ZNF775, ZNF804A, ZNF827, ZNRF3, ZRANB1, ZSWIM6, ZYX, ZZEF1
Column: pone.0087472.s003.xlsx-t-Unnamed_2
Caption: genes is described in greater detail in [25] and the complete list is in **Table S2**  List of genes used to create the gene centric array. (XLSX)  Click here for additional data file

Paper: PMC3909147
